Paper: PMC5767464
Gene lists read by software from the paper's tables and supplementary files (Rummagene). Names were converted to human gene symbols, whatever the organism studied; row order is not kept.

Column: v1.xml-Table_1-Biomarker
Genes (15): FGF13, ASNS, GDF15, PPIF, CDH1, TYRP1, ENTREP1, FZD1, GOT1, PCSK2, LGALS3, SCNN1A, CA4, TFF3, CRYAB
